Source: Rummagene, which extracts columns of genes from supplementary tables. Genes are given as human symbols even where the study used another organism, and not in the table's order.

Genes (39): BAX BCL2 BCL2L11 BCL2L2 BID BIRC3 BIRC5 BIRC7 CASP3 CASP8 CD40 CD40LG CDKN1A DIABLO FASLG HSPA14 HSPA4 HSPB1 HTRA2 IGF1 IGF1R IGF2 IGFBP1 IGFBP2 IGFBP3 IGFBP4 IGFBP5 IGFBP6 LTA TNF TNFRSF10A TNFRSF10C TNFRSF10D TNFRSF1A TNFRSF1B TNFRSF21 TP53 XIAP ZNRD2
Column: 41598_2021_1127_MOESM2_ESM.xlsx-Data-Unnamed_1
Caption: dramatically increased, while TP53 expression was decreased in AOFE-treated cells (Table 1 and Data **S1**)  Supplementary Information 1

Genes (11): CASP3 IGF1 IGF1R IGF2 IGFBP1 IGFBP2 IGFBP3 IGFBP4 IGFBP5 IGFBP6 TP53
Column: 41598_2021_Article_1127.nxml--Gene_symbol
Caption: families of IGFBP, the expression of IGFBP-2 was markedly decreased, but the expression of IGF**1**  Changes in gene expression levels by AOFE treatment in head and neck cancer cells125 μg/controlIGF1IGF2IGF1RIGFBP1IGFBP2IGFBP3IGFBP4IGFBP5IGFBP6TP53CASP3

Genes (95): AKT1 AKT2 ATM BAD BCL2 BCL2L1 BRCA1 CAMK2A CASP3 CASP9 CAV1 CDC25A CDC25C CDK1 CDK2 CDKN1A CDKN1B CHEK1 CHEK2 CHUK CREB1 CRK CTNNB1 EEF2K EGFR EIF2S1 EIF4E EIF4EBP1 ELK1 ERBB2 ESR1 FGFR1 FOXO1 GSK3A GSK3B H2AX HDAC8 HSF1 HSP90AB1 HSPB1 ICAM1 IGF1R ITGB3 JAK1 JUN JUNB JUND KDR KIT KRT18 MAP2K1 MAP2K2 MAP2K3 MAPK14 MAPK15 MAPK3 MAPK6 MAPK8 MAPT MDM2 MET MTOR MYC NFKB1 NFKBIA NFKBIB NFKBIE NTRK2 PDGFRB PDPK1 PIK3R1 PRKAA1 PTEN PTK2 PTK2B PTPN11 RAC1 RAF1 RASGRF1 RB1 REL RELA RPS6KA5 RPS6KB1 SHC1 SMAD3 SRC STAT1 STAT3 STAT4 STAT5A STAT6 TP53 TYK2 YWHAZ
Column: 41598_2021_1127_MOESM3_ESM.xlsx-Data-Unnamed_1
Caption: decreased in AOFE-treated cells, which was confirmed using Cancer Signaling Phospho Antibody Array (Data **S2**)  Supplementary Information 2

Paper: PMC8564518
